Gene lists read by software from the paper's tables and supplementary files (Rummagene). Names were converted to human gene symbols, whatever the organism studied; row order is not kept.

Genes (31): ACP5, ADAP2, CCRL2, CD14, CD163, CD209, CD33, CD68, CLEC10A, CXCL3, FCGBP, FCGR2B, FCN1, GATM, HLA-DMA, HLA-DRA, IL10, IRF5, KYNU, LIPA, MARCO, MS4A4A, MS4A6A, MS4A7, MSR1, PLA2G7, SIGLEC1, SLCO2B1, SNCA, SPP1, TLR7
Column: zdb1558.nxml--Symbol_cluster
Caption: RT-qPCR in adipose tissue of the 22 subjects after the dietary program (Fig. 1B, **Table 3**)  List of 31 macrophage-specific markers derived from DNA microarray analysis of human AT cell typesTRAPDCSIGNSIGLEC3CD301/CLECSF13CD32CD20L1CD20L3CD20L4CD204CD169OsteopontinCD187

Genes (7): CD33, MS4A4A, MS4A6A, MS4A7, MSR1, SIGLEC1, TRAP
Column: zdb1558.nxml--Aliases

Paper: PMC2699855
